Paper: PMC6896715
Gene lists read by software from the paper's tables and supplementary files (Rummagene). Names were converted to human gene symbols, whatever the organism studied; row order is not kept.

Column: fnins-13-01285.nxml--Gene
Caption: for validation by Sanger sequencing and all of them were confirmed as true positive (**Table 1**)  De novo variants identified in the 13 studied anencephaly triosSATB2ACRBPORC3SPHKAPFBXO8PPARGC1BWIPI1DMXL2NCOR1BRF1FOXE3SHPRHCNOT3
Genes (13): NCOR1 ORC3 SHPRH PPARGC1B ACRBP WIPI1 SATB2 FOXE3 CNOT3 BRF1 DMXL2 SPHKAP FBXO8
